Paper: PMC12550706
Source: Rummagene, which extracts columns of genes from supplementary tables. Genes are given as human symbols even where the study used another organism, and not in the table's order.

Column: BLOODA_ADV-2025-016897-mmc1.pdf-6-GeneName
Genes (50): ASXL1, ATM, BCOR, BCORL1, BRAF, BRCC3, CALR, CBL, CEBPA, CNOT3, CSF3R, CUX1, CXCR4, DDX41, DNMT3A, ETNK1, ETV6, EZH2, FLT3, GNB1, IDH1, IDH2, JAK2, KRAS, MPL, MYD88, MYH9, NF1, NPM1, NRAS, PDS5B, PPM1D, PRPF8, PTPN11, RIT1, RUNX1, SETBP1, SETD2, SF3B1, SH2B3, SMC3, SRSF2, STAG1, STAG2, TET2, TP53, U2AF1, U2AF2, WT1, ZRSR2

Column: BLOODA_ADV-2025-016897-mmc1.pdf-7-GeneName
Genes (48): ABL1, ASXL1, ATM, BCL11B, BCOR, BCORL1, BRAF, BRCC3, CALR, CBL, CBLB, CD79B, CEBPA, CNOT3, CREBBP, CRLF2, CSF1R, CSF3R, CTCF, CTNNB1, CUX1, CXCR4, DNMT3A, DNMT3B, EED, EGFR, EP300, ETV6, EZH2, FANCL, FBXW7, FLT3, GATA1, GATA2, GATA3, GNAS, GNB1, IDH1, IDH2, IKZF1, IKZF2, IKZF3, IL7R, JAK1, JAK2, JAK3, KIT, KRAS

Column: BLOODA_ADV-2025-016897-mmc1.pdf-7-Unnamed_0
Genes (47): LUC7L2, MAP2K1, MEF2B, MPL, MYD88, NOTCH1, NOTCH2, NOTCH3, NPM1, NRAS, NSD2, NT5C2, PAX5, PDGFRA, PDS5B, PHF6, PIGA, PIK3CA, PIM1, PRPF40B, PRPF8, PTEN, PTPN11, RAD21, RET, RIT1, RPL10, RUNX1, SETBP1, SETD2, SF1, SF3A1, SF3B1, SH2B3, SMC1A, SMC3, SRSF2, STAG2, STAT3, TET2, TLR2, TP53, U2AF1, U2AF2, WT1, XPO1, ZRSR2
